Source: Rummagene, which extracts columns of genes from supplementary tables. Genes are given as human symbols even where the study used another organism, and not in the table's order.

Genes (8): ADM ATOH8 HES5 NFIX PAMR1 PRR15 PTEN SPTBN1
Column: v1.xml-Table_2-Gene

Paper: PMC9163203
